Source: Rummagene, which extracts columns of genes from supplementary tables. Genes are given as human symbols even where the study used another organism, and not in the table's order.

Genes (29): BCAR1 MAPK14 CHEK2 TP63 ANXA5 H3-3A GAPDH ILK CDK5 PADI4 INA SYNPO TP53BP1 DDX20 PRDX3 CETN1 FOXP2 CASP4 HDAC8 DNMT1 KRT18 FOXC2 TUBA4A RIPK1 FRS2 HMGB1 DMD TTK L1CAM
Column: NIHMS765570-supplement-Supplementary_table.docx-0-Unnamed_0
Caption: As shown in the **Supplemental Table 1**

Paper: PMC4833407
